Gene lists read by software from the paper's tables and supplementary files (Rummagene). Names were converted to human gene symbols, whatever the organism studied; row order is not kept.

Genes (26): ASIP B4GALT2 CACNB1 EPHX2 FERMT3 FLT1 GBE1 HCK HMBS INPP5J IRF8 ITGAL KCNMB1 MRPS6 PER1 PIGT PLA2G3 PPP1R15A RARA SCD SEMA3A SESN2 SLC1A5 SLC4A4 TRAF3 UPP1
Column: Table_10.XLSX-Sheet1-Unnamed_7

Paper: PMC11258529
